Paper: PMC3102637 (part 1 of 3)
Gene lists read by software from the paper's tables and supplementary files (Rummagene). Names were converted to human gene symbols, whatever the organism studied; row order is not kept.

Column: 1471-2105-12-99-S2.XLSX-22_sigpathways_in_EA_P_0_001-Unnamed_5
Caption: Application of SSEA to the two schizophrenia data sets resulted in the discovery of **2**  Additional file 2Detailed information on replicated pathways. A excel file containing detailed information on replicated pathways  Click here for file
Genes (14): ACAA2, ADCY1, AKT3, ARPC4, B3GALT5, CACNG3, CALCRL, CDH2, GNA13, LAMC3, PLXNC1, RAPGEF3, SAT2, TCIRG1

Column: 1471-2105-12-99-S2.XLSX-22_sigpathways_in_EA_P_0_001-Unnamed_6
Genes (19): ADCY1, ADCY2, APC2, ARPC3, CACNG2, CACNG3, CDH3, CDK2, CDK5, CHAD, CLEC4M, FUT9, HIBADH, KCNMB2, MAP3K2, NMUR1, PAK4, PPP1R17, RASGRP1

Column: 1471-2105-12-99-S2.XLSX-22_sigpathways_in_EA_P_0_001-Unnamed_7
Genes (21): ADCY1, ADCY2, ADCY3, ANAPC10, ARPC2, CACNG2, CDH4, CDK4, CGA, CKB, COL1A1, CTNNA1, DAG1, DBT, FUT1, LAMC3, PAK4, PLA2G4E, RAMP2, RASGRP2, TLR6

Column: 1471-2105-12-99-S2.XLSX-22_sigpathways_in_EA_P_0_001-Unnamed_8
Genes (21): ABI2, ACE, ADCY2, ADCY8, CACNG3, CDH5, CDK6, CGA, CKM, COL1A2, CRH, CTNNA1, CTNNA2, DLD, FUT2, MAD2L2, MYL9, NPFFR2, RAMP1, SEMA3A, TUBB3

Column: 1471-2105-12-99-S2.XLSX-22_sigpathways_in_EA_P_0_001-Unnamed_9
Genes (20): ABAT, ADCY1, ADCY3, CACNG2, CDH15, CDKN1A, CHRM1, CKMT2, COL2A1, CREBBP, CRHR1, CTNNA2, CTNNB1, DES, GBGT1, GPR83, RAMP3, SEMA6B, VAV3, WASF2

Column: 1471-2105-12-99-S2.XLSX-22_sigpathways_in_EA_P_0_001-Unnamed_10
Genes (21): ADCY2, ADCY5, APC2, CD226, CDKN1B, CHAD, CHRM2, COL3A1, CPS1, CTNNB1, DMD, ECHS1, EGF, EP300, GLA, HRH3, IRAG1, MAP3K2, PLCB1, SEC61B, SEMA4F

Column: 1471-2105-12-99-S2.XLSX-22_sigpathways_in_EA_P_0_001-Unnamed_11
Genes (21): ADCY3, ADCY6, ADCY7, CDKN2A, CHRM1, CLDN16, COL1A1, COL4A1, CORO1A, DAG1, DAO, EGFR, EHHADH, EMD, GADD45G, HEXA, MYL9, PAK4, PLA2G2D, PLCB1, SEMA4D

Column: 1471-2105-12-99-S2.XLSX-22_sigpathways_in_EA_P_0_001-Unnamed_12
Genes (21): ADCY5, ADCY7, ALDH2, APC2, CHRM2, CNTN1, COL1A2, COL4A2, DES, DUSP14, ELK1, GNA11, GNA13, HEXB, ITGA11, MYL9, NAGS, PLCD3, RPS6KA6, SEMA4B, TUBA3E

Column: 1471-2105-12-99-S2.XLSX-22_sigpathways_in_EA_P_0_001-Unnamed_13
Genes (20): ADCY1, ADCY6, ADCY8, ALDH1B1, ALDH2, ATP6V1G3, CACNG5, CDKN2B, CHRM3, CLDN4, COL2A1, COL4A4, DMD, ERBB2, GNA12, GNAQ, MAP4K1, NAGA, SEMA3C, VAV3

Column: 1471-2105-12-99-S2.XLSX-22_sigpathways_in_EA_P_0_001-Unnamed_14
Genes (20): A4GALT, ADCY2, ADCY7, ADCY9, AKT1, ALDH1B1, ALDH9A1, BAIAP2, CACNG4, CHRM5, CLDN3, COL3A1, COL4A6, COMP, DSC2, DUSP10, GNAI1, GRIA1, LAMC3, NFAT5

Column: 1471-2105-12-99-S2.XLSX-22_sigpathways_in_EA_P_0_001-Unnamed_15
Genes (21): ADCY3, ADCY8, ADRB1, AKT2, ALDH3A2, ALDH9A1, ARPC1A, CFL2, CHRNA1, CHRNA7, CLDN7, COL4A1, COL5A1, CTSL, DSG2, GNAI2, GRIA2, IGF1, PLA2G4E, ST3GAL1, TFG

Column: 1471-2105-12-99-S2.XLSX-22_sigpathways_in_EA_P_0_001-Unnamed_16
Genes (21): ADCY5, ADCY8, ADCY9, ALDH3A2, CHRNA2, CHUK, CLDN23, COL4A2, COL5A2, CYBA, DAG1, DSP, FOXO3, GNA13, GNAI3, GRIN1, IL4I1, IL6, MAPK14, PIAS3, ST3GAL2

Column: 1471-2105-12-99-S2.XLSX-22_sigpathways_in_EA_P_0_001-Unnamed_17
Genes (22): ADCY6, ADCY9, CEBPA, CFL2, CHRNA3, COL4A4, COL6A1, CYBB, DES, EMD, GAMT, GNAO1, GRIN2A, HBEGF, HIBCH, ITGA6, MAPK14, PIK3R5, RASGRP4, ST8SIA1, UNC5D, VCAN

Column: 1471-2105-12-99-S2.XLSX-22_sigpathways_in_EA_P_0_001-Unnamed_18
Genes (20): ACAD8, ADCY4, ADCY7, ADORA2A, ATP6V0E2, CHRNA4, COL4A6, COL6A2, CTLA4, DCC, DMD, EGFR, GNAQ, GRB2, GRIN2B, ITGA1, ITGA11, NCKAP1, PLA2G4E, RALBP1

Column: 1471-2105-12-99-S2.XLSX-22_sigpathways_in_EA_P_0_001-Unnamed_19
Genes (20): ACAA1, ADCY4, ADCY8, ADORA2B, AKT1, AMD1, CHRNA5, CLDN19, COL5A1, COL6A3, CTNNA3, DPYSL2, DYNC1H1, GJA1, GNAS, GRIN2C, IQGAP2, ITGA2, MAP3K8, RASSF1

Column: 1471-2105-12-99-S2.XLSX-22_sigpathways_in_EA_P_0_001-Unnamed_20
Genes (21): ADCY9, ADRA1D, AKT2, ALCAM, ATF2, CACNG5, CHRM1, CHRNA7, COL11A1, COL5A2, DYNC1I1, EFNA1, ELK1, EMD, FZD10, GATM, GNAZ, GRIN2D, GSK3B, HADHA, ITGA2B

Column: 1471-2105-12-99-S2.XLSX-22_sigpathways_in_EA_P_0_001-Unnamed_21
Genes (21): ADRA1B, APC, CACNG4, CHRM2, CHRNB1, COL11A2, COL6A1, CRK, DYNC1I2, EFNA2, EGLN2, GLS2, GRIA1, GRM1, HADHB, ITGA11, ITGA3, NLGN1, PIK3R5, PLA2G4E, PTK2B

Column: 1471-2105-12-99-S2.XLSX-22_sigpathways_in_EA_P_0_001-Unnamed_22
Genes (21): ADORA2A, ADRA1A, CACNG5, CHRM3, CHRNB2, COL6A2, COMP, CRKL, CTNNA3, EFNA3, EGLN3, GLS, GRIA2, GRM5, HADH, HRAS, ITGA4, NFASC, PLCB1, SPDYA, TUBB

Column: 1471-2105-12-99-S2.XLSX-22_sigpathways_in_EA_P_0_001-Unnamed_23
Genes (21): ADORA2B, ADRB1, CACNG4, CDC26, CHRM5, CHRNB3, CHUK, COL6A3, COL6A6, EFNA4, FCAR, FSHB, GLUD1, GRIA3, HMGCS1, HRAS, ICOSLG, ILK, ITGA5, ITGA6, MAPK14

Column: 1471-2105-12-99-S2.XLSX-22_sigpathways_in_EA_P_0_001-Unnamed_24
Genes (20): ADRA1D, ADRB2, ANAPC13, ARAF, CHRNB4, CKS1B, CLDN14, COL11A1, DAG1, DAXX, EFNA5, FCGR1A, GLUD2, GNAS, GRID2, HMGCS2, IQGAP3, ITGA1, ITGA7, PLA2G2D

Column: 1471-2105-12-99-S2.XLSX-22_sigpathways_in_EA_P_0_001-Unnamed_25
Genes (21): ADRA1B, ADRB3, AOX1, CADM1, CHRND, COL11A2, COL4A1, CRK, EFNB1, FCGR2A, GADD45A, GLUL, GNA11, GRM1, IGF1, ITGA2, ITGA9, ITPR1, KRAS, LAMB4, RPS6KA6

Column: 1471-2105-12-99-S2.XLSX-22_sigpathways_in_EA_P_0_001-Unnamed_26
Genes (21): ACADM, ADRA1A, CHRNE, CLDN15, COL4A2, COMP, CRKL, DDIT3, DRD1, EFNB2, FCGR2B, GNAI1, GNAQ, GOT1, GRM5, ITGA11, ITGA2B, ITGA6, ITGAV, ITPR2, MLH1

Column: 1471-2105-12-99-S2.XLSX-22_sigpathways_in_EA_P_0_001-Unnamed_27
Genes (21): ACADS, CHRNG, COL4A4, COL6A6, CSK, DRD5, DUSP1, EFNB3, FCGR3A, GNAI2, GNAS, GOT2, GUCY1A2, ITGA1, ITGA3, ITGB1, ITPR3, KCNU1, MYC, NEGR1, SV2C

Column: 1471-2105-12-99-S2.XLSX-22_sigpathways_in_EA_P_0_001-Unnamed_28
Genes (20): ACADSB, AGTR1, CNTNAP2, COL4A6, CRK, DIAPH1, DUSP2, EPHA2, FCGR3B, FN1, GNAI3, GNRH2, GRIN3A, GUCY1A1, ITGA2, ITGA4, ITGB3, KRAS, NRAS, P4HA3

Column: 1471-2105-12-99-S2.XLSX-22_sigpathways_in_EA_P_0_001-Unnamed_29
Genes (20): ANAPC2, CLDN17, CREBBP, CRKL, DIAPH2, DUSP3, EDNRA, EPHA1, GNRHR, GP1BA, GRIN3B, GUCY1B1, ITGA2B, ITGA5, ITGB4, IVD, LEF1, PLA2R1, PPP1R12A, PYCR2

Column: 1471-2105-12-99-S2.XLSX-22_sigpathways_in_EA_P_0_001-Unnamed_30
Genes (21): ACAT1, ADCY4, ADCYAP1R1, ANAPC4, ARG1, ATF4, ATP6V0A2, CRK, CTNNB1, DOCK1, DUSP4, EDNRB, EPHA3, GLG1, GP1BB, GRB2, ITGA3, ITGA7, ITGB5, PDPK1, PLA2G2E

Column: 1471-2105-12-99-S2.XLSX-22_sigpathways_in_EA_P_0_001-Unnamed_31
Genes (21): ACAT2, ARG2, CD274, CRKL, DIAPH1, DUSP5, EGF, EGFR, EPHA4, GP5, HRAS, HSP90AA1, ITGA4, ITGA9, ITGB6, NRAS, PIK3CA, PLA2G2E, PLCB1, RXFP2, STX12

Column: 1471-2105-12-99-S2.XLSX-22_sigpathways_in_EA_P_0_001-Unnamed_32
Genes (21): ADCY4, ALDH6A1, ARHGEF12, ATP6V0D2, CALML5, CSF1R, DOCK1, DUSP6, EGFR, EPHA5, GP9, HRAS, HSP90AB1, ICOS, IGF1, ITGA5, ITGAV, ITGB7, LTB4R, MAOA, PIK3CB

Column: 1471-2105-12-99-S2.XLSX-22_sigpathways_in_EA_P_0_001-Unnamed_33
Genes (21): ATP6V1C2, CNR1, CSF3R, DUSP7, EGF, EPHA7, ERBB2, F2R, HLA-A, IGF1, IGF1R, ITGA7, ITGB1, ITGB8, ITPR1, LAMA1, MAOB, MMUT, PIK3CD, PLA2G2D, PLCB2

Column: 1471-2105-12-99-S2.XLSX-22_sigpathways_in_EA_P_0_001-Unnamed_34
Genes (21): ALDH7A1, ARAF, ASS1, CNR2, CTBP1, DUSP8, EGFR, EPHA8, ERBB3, FGD1, HLA-B, HMMR, IGF1R, ITGA9, ITGB3, ITPR2, KCNMB3, LAMA2, NOX1, PIK3CG, PLCB3

Column: 1471-2105-12-99-S2.XLSX-22_sigpathways_in_EA_P_0_001-Unnamed_35
Genes (21): ADORA1, CTBP2, EGF, ELK1, EPHB1, ERBB4, FGF1, HLA-C, HSPG2, INS, ITGAV, ITGB4, ITPR1, ITPR3, KCNMB4, LMNA, NOS1, OXCT1, PIK3R1, PLCB4, SEC61A1

Column: 1471-2105-12-99-S2.XLSX-22_sigpathways_in_EA_P_0_001-Unnamed_36
Genes (21): ARAF, CD209, CTNNA1, EGFR, EPHB2, ERBB2, F2R, FGF2, GNA11, HLA-DMA, ITGB1, ITGB5, ITPR2, JUN, MYBPC3, NOS2, PCCA, PIK3R2, PPP1CA, TAAR9, TNC

Column: 1471-2105-12-99-S2.XLSX-22_sigpathways_in_EA_P_0_001-Unnamed_37
Genes (20): AKT1, CTNNA2, ELK1, EPHB3, FGF3, GNA12, HLA-A, HLA-DMB, IBSP, ITGB3, ITGB6, ITPR3, KRAS, MAPK1, MYH6, NOS3, PCCB, PPP1CB, PTK2B, TAAR1

Column: 1471-2105-12-99-S2.XLSX-22_sigpathways_in_EA_P_0_001-Unnamed_38
Genes (21): ADORA2A, AKT2, AUH, CTNNB1, ELK4, EPHB4, FGF4, GNAQ, HLA-B, HLA-DOA, ITGA6, ITGB4, ITGB7, KRAS, MAP2K1, MYH7, OAT, P2RX2, PLA2G2C, PPP1CC, SPDYC

Column: 1471-2105-12-99-S2.XLSX-22_sigpathways_in_EA_P_0_001-Unnamed_39
Genes (21): ADORA2B, AKT1, DAPK1, EPHB6, FGF5, GNAS, HLA-C, HLA-DOB, ITGA1, ITGB5, ITGB8, LHB, MAD2L1, MAP2K2, MCCC1, MYL2, ODC1, PLA2G2C, PLCB1, PPP1R1A, VEGFD

Column: 1471-2105-12-99-S2.XLSX-22_sigpathways_in_EA_P_0_001-Unnamed_40
Genes (21): AKT2, BAD, BCAT1, CRHR1, CYP4A22, DAPK3, FGF6, GNA11, HLA-DMA, HLA-DPA1, ITGA2, ITGB6, JUP, LAMB4, LYN, MAP3K1, MOS, MYL3, OTC, PPP3CA, UNC5B

Column: 1471-2105-12-99-S2.XLSX-22_sigpathways_in_EA_P_0_001-Unnamed_41
Genes (21): ALDH7A1, ATP2A2, BCAT2, CRHR2, DCC, FGF1, FGF7, FZR1, GNA15, GUCY1A2, HLA-DMB, HLA-DPB1, ITGA11, ITGA2B, ITGB7, LAMA2, MAP3K3, NOS1, PPP3CB, PTEN, SEMA3D

Column: 1471-2105-12-99-S2.XLSX-22_sigpathways_in_EA_P_0_001-Unnamed_42
Genes (21): ADORA3, BCKDHA, CKMT1A, DVL1, FES, FGF2, FGF9, FLNA, GNAL, GUCY1A1, HLA-DOA, HLA-DQA1, ITGA3, ITGB8, LMNA, MAP3K4, NRAS, PDE3A, PPP3CC, PRKAG2, RAF1

Column: 1471-2105-12-99-S2.XLSX-22_sigpathways_in_EA_P_0_001-Unnamed_43
Genes (21): ADRA1D, ATP2A2, BCKDHB, CCND1, DVL2, FGF10, FGF3, FLNB, GNAQ, GUCY1B1, HLA-DOB, HLA-DQA2, ITGA4, LAMA2, MMP2, NTNG1, PDE3B, PLA2G3, PPP3R1, PRKAA1, PRODH

Column: 1471-2105-12-99-S2.XLSX-22_sigpathways_in_EA_P_0_001-Unnamed_44
Genes (21): ABLIM3, ADRA1B, ALDH18A1, ANAPC5, DVL3, FGF11, FGF4, FLNC, GNAS, HLA-DPA1, HLA-DQB1, ITGA5, LEF1, LMNA, MMP14, OXCT2, PLA2G1B, PLA2G2E, PPP3R2, PRKAA2, SOS1

Column: 1471-2105-12-99-S2.XLSX-22_sigpathways_in_EA_P_0_001-Unnamed_45
Genes (21): ADRA1A, ANAPC7, ARAF, ARHGEF12, ATF4, E2F2, FGF12, FGF5, FLT1, GRIN1, HLA-DPB1, HLA-DRA, ITGA7, MCCC2, MYBPC3, PKP2, PLA2G2A, PRKAB1, PRKACB, PRODH2, SOS2

Column: 1471-2105-12-99-S2.XLSX-22_sigpathways_in_EA_P_0_001-Unnamed_46
Genes (21): ADRA2A, BRAF, CACNA2D3, E2F3, FGF13, FGF6, FLT4, GRIN2A, HLA-DQA1, HLA-DRB1, ITGA9, ITPR1, MCEE, MYH6, NRAS, PGR, PLA2G4A, PRKAB2, PRKACG, SAT1, SRGAP2

Column: 1471-2105-12-99-S2.XLSX-22_sigpathways_in_EA_P_0_001-Unnamed_47
Genes (20): ADRA2B, CACNG8, EGF, FGF14, FGF7, FN1, GRIN2C, HLA-DQA2, HLA-DRB5, ITGAV, ITPR2, MYH7, PIK3CA, PLA2G3, PLA2G5, PLXNB2, PRKAG1, PRKCA, PYCR3, TCF7

Column: 1471-2105-12-99-S2.XLSX-22_sigpathways_in_EA_P_0_001-Unnamed_48
Genes (20): ABL1, CACNA2D3, CACNG7, CALML5, CTSG, EGFR, FGF9, FGFR1, GRIN2D, HLA-DQB1, HLA-E, ITGB1, ITPR3, MYL2, PIK3CB, PIP5K1C, PLCB2, PRKCB, SMS, TCF7L2

Column: 1471-2105-12-99-S2.XLSX-22_sigpathways_in_EA_P_0_001-Unnamed_49
Genes (20): ADRA2C, AGMAT, CACNG6, CACNG8, EP300, FGF10, FGFR3, FYN, HLA-DRA, HLA-F, ITGB3, KCNMA1, MYL3, PIK3CD, PIK3R5, PLA2G1B, PLCB3, PRKCG, SLC25A4, TP53

Column: 1471-2105-12-99-S2.XLSX-22_sigpathways_in_EA_P_0_001-Unnamed_50
Genes (20): ACTB, ADRB1, ALDH4A1, ATP2A2, AXIN1, CACNG7, EPAS1, FGF11, FGFR2, FYN, GRM1, HLA-DRB1, HLA-G, ITGB4, KCNMB1, MAPK1, NGEF, PIK3CG, PLA2G2A, PLCB4

Column: 1471-2105-12-99-S2.XLSX-22_sigpathways_in_EA_P_0_001-Unnamed_51
Genes (20): ADRB2, AXIN2, CACNG6, ERBB2, FGF12, FGFR4, GRM5, HLA-DRB5, ICAM1, ITGB5, MAP2K1, P4HA2, PIK3R1, PLA2G4A, PLN, PPP2CA, RHOA, RND1, RYR2, SHC2

Column: 1471-2105-12-99-S2.XLSX-22_sigpathways_in_EA_P_0_001-Unnamed_52
Genes (19): ACTB, ADRB3, AKT1, FGF13, GNAI1, HLA-E, ICAM2, ITGB6, LAMA1, MAP2K2, PIK3R2, PLA2G2C, PLA2G5, PPP2CB, PRKACB, RRAS2, SGCA, SLC25A5, TCF7L1

Column: 1471-2105-12-99-S2.XLSX-22_sigpathways_in_EA_P_0_001-Unnamed_53
Genes (19): AKT2, CASP9, FGF14, GNAI2, GPR156, GRB2, HLA-F, HRH1, ICAM3, ITGA11, ITGB7, MYH11, PLCB2, PLK1, PPP2R1A, PRKACG, PRKX, RYR2, SGCD

Column: 1471-2105-12-99-S2.XLSX-22_sigpathways_in_EA_P_0_001-Unnamed_54
Genes (19): CACNA2D3, DRD1, ETS1, FGFR1, GNAI3, HLA-G, HRH2, ITGA6, ITGB8, MRAS, MYLK, PIK3R3, PLCB3, PPP2R1B, PRKACB, RAF1, RAPGEF1, SGCA, SGCG

Column: 1471-2105-12-99-S2.XLSX-22_sigpathways_in_EA_P_0_001-Unnamed_55
Genes (19): AGRN, ARHGAP35, CDH1, CYFIP1, DRD2, EPHA6, FGF1, FGFR3, HTR2A, ITGA4, PLCB4, PPP1R12A, PRKACG, PRKCA, PRKX, RAP1A, SGCD, SLC8A1, TUBB2B

Column: 1471-2105-12-99-S2.XLSX-22_sigpathways_in_EA_P_0_001-Unnamed_56
Genes (17): CACNG8, DRD3, FGF2, FGFR2, FN1, GSK3B, HTR2C, ITGA2, ITGA9, LAMA2, MAPK1, PLD1, PPP1R12B, PRKCB, RAP1B, SGCG, TCF7

Column: 1471-2105-12-99-S2.XLSX-22_sigpathways_in_EA_P_0_001-Unnamed_57
Genes (18): ARHGEF12, CACNG7, DRD4, FGF3, FGFR4, HTR4, ITGA5, ITGAL, LAMA3, MAPK8, NPR1, PARVB, PLD2, PRKCG, RHOD, RPS6KA1, SLC8A1, TCF7L2

Column: 1471-2105-12-99-S2.XLSX-22_sigpathways_in_EA_P_0_001-Unnamed_58
Genes (17): ACTC1, ACTG1, CACNG6, DRD5, FGF4, HRAS, HTR5A, ITGAM, LAMA4, MAPK11, MYL11, PIP5K1C, PLA2G3, PRKACB, PRKG1, RPS6KA2, RRAS2

Column: 1471-2105-12-99-S2.XLSX-22_sigpathways_in_EA_P_0_001-Unnamed_59
Genes (17): ACTB, AGTR1, CACNA1C, CALML5, FGF5, HGF, HTR6, ITGAV, ITGB1, LAMA5, MAPK9, MRAS, PIK3R5, PRKACG, PRKG2, RPS6KA3, TGFB1

Column: 1471-2105-12-99-S2.XLSX-22_sigpathways_in_EA_P_0_001-Unnamed_60
Genes (17): AGTR2, CACNA1D, CHP2, FGF6, FLNA, HRAS, HTR7, ITGB1, KRAS, LAMB1, MAPK1, MAPK10, PLA2G1B, PRKCA, RYR2, TGFB2, TIAM2

Column: 1471-2105-12-99-S2.XLSX-22_sigpathways_in_EA_P_0_001-Unnamed_61
Genes (17): APLNR, BIRC2, BRAF, CACNA1F, FGF20, FGF7, ITGB2, ITPKA, LAMB3, MAP2K1, MAPK13, MAPK8IP3, PLA2G2A, PRKCB, RHOA, SGCA, TGFB3

Column: 1471-2105-12-99-S2.XLSX-22_sigpathways_in_EA_P_0_001-Unnamed_62
Genes (18): ACTG1, CACNA1C, CACNA1S, FGF21, FGF9, FLNB, ITGB3, ITGB7, ITPKB, L1CAM, LAMC1, MAP2K1, MAP2K2, PLA2G4A, PRKCD, S1PR1, SGCD, TNC

Column: 1471-2105-12-99-S2.XLSX-22_sigpathways_in_EA_P_0_001-Unnamed_63
Genes (18): ABLIM1, CACNA2D1, CALM1, CYFIP2, FGF10, FLNC, IBSP, ITGB5, ITGB8, ITPR1, LAMC2, LPAR1, MAPK1, PLA2G5, PRKX, RAF1, SGCG, TNF

Column: 1471-2105-12-99-S2.XLSX-22_sigpathways_in_EA_P_0_001-Unnamed_64
Genes (18): CACNB1, CALM2, COL5A3, FGF11, FGF22, FOS, IGF1, ITPR2, L1CAM, LAMP2, LIMK1, MAPK7, PLCB2, RAF1, RYR1, S1PR3, SLC8A1, TNNC1

Column: 1471-2105-12-99-S2.XLSX-22_sigpathways_in_EA_P_0_001-Unnamed_65
Genes (18): ACTC1, CACNB2, CALM3, EDNRA, FGF12, GNA12, GP6, IGF1R, ITPR3, LIMK2, M6PR, MAG, MAPK8, MAPK8IP2, PLA2G2F, PLCB3, RPS6KA1, TNNI3

Column: 1471-2105-12-99-S2.XLSX-22_sigpathways_in_EA_P_0_001-Unnamed_66
Genes (18): BRAF, CACNB3, CALML3, EDNRB, FGF13, GIT1, ILK, LHCGR, MAPK11, MBL2, MET, MPZ, PLCB4, RASGRP3, RELN, RPS6KA2, TGFB1, TNNT2

Column: 1471-2105-12-99-S2.XLSX-22_sigpathways_in_EA_P_0_001-Unnamed_67
Genes (18): ARHGAP35, CACNA1A, CACNB4, CAMK4, F2R, FGF14, ITGA6, MAPK9, MPO, MYLK, NCAM1, NCK1, PLA2G2D, PPP1CA, RPS6KA3, SDC1, TGFB2, TPM1

Column: 1471-2105-12-99-S2.XLSX-22_sigpathways_in_EA_P_0_001-Unnamed_68
Genes (18): CACNG1, CAMK2A, F2RL1, FGF20, FGFR1, GSN, ITGA1, MAPK10, MAPK12, MSR1, NCAM2, NFATC1, NOS1, PLA2G12A, PPP1CB, SDC2, TGFB3, TPM2

Column: 1471-2105-12-99-S2.XLSX-22_sigpathways_in_EA_P_0_001-Unnamed_69
Genes (18): ACTG1, ACTN4, CAMK2B, CPEB1, F2RL2, FGF21, FGFR3, ITGA2, MAPK13, MYL11, NCF2, NEO1, NFATC2, NOS2, PLA2G6, PPP1CC, SDC4, TPM3

Column: 1471-2105-12-99-S2.XLSX-22_sigpathways_in_EA_P_0_001-Unnamed_70
Genes (18): ANAPC1, AVPR1A, CAMK2D, FGF22, FGFR2, ITGA2B, MAP2K1, NCF4, NCKAP1L, NFATC3, NOS3, NRCAM, P2RX2, PLA2G10, TCF7L1, TNF, TNN, TPM4

Column: 1471-2105-12-99-S2.XLSX-22_sigpathways_in_EA_P_0_001-Unnamed_71
Genes (18): APC, ATP2A2, BRAF, CACNG5, CAMK2G, FH, ITGA10, ITGA3, LPAR3, MAP2K2, NFATC4, NOS1, OCLN, PLA2G12B, PRKACB, SPP1, TNNC1, TTN

Column: 1471-2105-12-99-S2.XLSX-22_sigpathways_in_EA_P_0_001-Unnamed_72
Genes (17): ATP2A3, BUB1, CACNA1C, CACNG4, CLDN20, FPR1, HRAS, ITGA4, ITGA8, JMJD7-PLA2G4B, MAP2K3, NRAS, OLR1, PRKACG, THBS2, TNNI3, VEGFD

Column: 1471-2105-12-99-S2.XLSX-22_sigpathways_in_EA_P_0_001-Unnamed_73
Genes (16): ACTN1, ATP2B1, CACNA1D, CLDN11, FPR2, ITGA5, LAMB4, MAD1L1, MAP2K6, NOX3, PAK1, PFN3, PRKCA, RPS6KA6, THBS4, TNNT2

Column: 1471-2105-12-99-S2.XLSX-22_sigpathways_in_EA_P_0_001-Unnamed_74
Genes (16): ACTN2, ATP2B2, ATP6V0A4, CACNA1F, F11R, FOXO1, FPR3, GNA12, INS, ITGA7, PAK2, PIK3R3, PRKCB, PRKX, TNR, TPM1

Column: 1471-2105-12-99-S2.XLSX-22_sigpathways_in_EA_P_0_001-Unnamed_75
Genes (16): ATP2B3, CACNA1S, CACNA2D2, CCNB3, CLDN18, DYNC1LI1, FLT3, INSRR, ITGA9, MKNK2, NTSR2, PLXNA1, PRKCD, RAF1, TNXB, TPM2

Column: 1471-2105-12-99-S2.XLSX-22_sigpathways_in_EA_P_0_001-Unnamed_76
Genes (16): ATP6V1D, CACNA2D1, CACNA2D4, CDC23, FLT3LG, FSHB, GRB2, ITGA6, ITGAV, MAPK12, NTSR1, PECAM1, PLXNA2, PRKCE, TPM3, VTN

Column: 1471-2105-12-99-S2.XLSX-22_sigpathways_in_EA_P_0_001-Unnamed_77
Genes (15): ATP2B4, ATP6V1H, CACNB1, CDC16, CLDN22, FN1, FSHR, ITGA1, ITGB1, MAP2K4, PLA2G2E, PLXNB3, PRKCG, TPM4, VWF

Column: 1471-2105-12-99-S2.XLSX-22_sigpathways_in_EA_P_0_001-Unnamed_78
Genes (15): CACNB2, CCNA2, FOS, GABBR1, ITGA10, ITGA2, ITGB3, NLGN3, NR4A1, OXTR, PLA2G2F, PRKCH, SEMA5B, TTN, TUBA8

Column: 1471-2105-12-99-S2.XLSX-22_sigpathways_in_EA_P_0_001-Unnamed_79
Genes (15): ATP6V1A, CACNA1C, CACNB3, CCNB1, GABRA1, HRAS, ITGA2B, ITGA8, ITGB4, NLGN4X, P2RX1, PIK3R5, PRKCQ, SEMA4C, SOS1

Column: 1471-2105-12-99-S2.XLSX-22_sigpathways_in_EA_P_0_001-Unnamed_80
Genes (15): ATP6V1B1, CACNA1D, CACNB4, CD36, DAPK2, GABRA2, HSPA2, ITGA3, ITGB5, NLGN2, P2RX3, PKMYT1, PPP3CA, PRKG1, SOS2

Column: 1471-2105-12-99-S2.XLSX-22_sigpathways_in_EA_P_0_001-Unnamed_81
Genes (15): ATP6V1B2, CACNA1F, CACNG1, CADM3, CBLC, CCNB2, CD44, GABRA3, HSPA6, ITGA4, ITGB6, MAPK1, P2RX4, PPP3CB, SRC

Column: 1471-2105-12-99-S2.XLSX-22_sigpathways_in_EA_P_0_001-Unnamed_82
Genes (15): ABL1, ATP6V1C1, CACNA1C, CACNA1S, CD47, CDC25A, GABRA4, HSPA8, ITGA10, ITGA5, ITGB7, MAP2K1, P2RX5, PPP3CC, PTPRC

Column: 1471-2105-12-99-S2.XLSX-22_sigpathways_in_EA_P_0_001-Unnamed_83
Genes (15): CACNA1D, CACNA2D1, CDC25B, FZD2, GABRA5, HSPB1, ITGA7, ITGA8, ITGB8, MAP2K2, P2RX7, PIK3C3, PPP3R1, PTPRF, SDC3

Column: 1471-2105-12-99-S2.XLSX-22_sigpathways_in_EA_P_0_001-Unnamed_84
Genes (15): APPL1, ATP6V1E1, CACNA1F, CACNA2D2, CACNB1, CDC25C, FAS, GABRA6, ITGA9, JUN, PLCE1, PPP3R2, PRKX, PTPRM, SV2B

Column: 1471-2105-12-99-S2.XLSX-22_sigpathways_in_EA_P_0_001-Unnamed_85
Genes (15): ATP6V0B, CACNA1S, CACNA2D4, CACNB2, CDC27, FGF20, GABRB1, IKBKB, ITGAD, KDR, MAPK1, PDE1A, PTGIR, PVR, SV2A

Column: 1471-2105-12-99-S2.XLSX-22_sigpathways_in_EA_P_0_001-Unnamed_86
Genes (12): ATP6V1G2, CACNB3, CALM1, DPYSL5, FGF21, GABRB2, IL1A, ITGAE, NECTIN1, PDE1C, RAF1, RHOA

Column: 1471-2105-12-99-S2.XLSX-22_sigpathways_in_EA_P_0_001-Unnamed_87
Genes (12): ACTA2, CACNB4, CALM2, FGF22, GABRB3, IL1B, ITGAL, LAMA2, NECTIN2, PDE1B, SEMA3G, STX18

Column: 1471-2105-12-99-S2.XLSX-22_sigpathways_in_EA_P_0_001-Unnamed_88
Genes (12): ATP6V0A1, CACNG1, CALM3, GABRD, GLI1, IL1R1, ITGAM, JAM2, LAMA3, PAK6, PDGFRA, ROCK1

Column: 1471-2105-12-99-S2.XLSX-22_sigpathways_in_EA_P_0_001-Unnamed_89
Genes (12): ATP6AP1, CALML3, FASLG, GABRE, GLI2, ITGA10, ITGAV, LAMA4, PAK5, PDGFRB, PLA2G2F, SDC1

Column: 1471-2105-12-99-S2.XLSX-22_sigpathways_in_EA_P_0_001-Unnamed_90
Genes (12): BRAF, CALML5, CAMK2A, GABRG1, GLI3, ITGA8, ITGAX, JUN, LAMA5, PTK2, SDC2, SEC61A2

Column: 1471-2105-12-99-S2.XLSX-22_sigpathways_in_EA_P_0_001-Unnamed_91
Genes (11): ACTG2, CACNA2D2, GABRG2, ITGB1, JUND, LAMA1, LAMB1, PHKA1, PLA2G12A, SDC4, SRGAP1

Column: 1471-2105-12-99-S2.XLSX-22_sigpathways_in_EA_P_0_001-Unnamed_92
Genes (12): CACNA1C, CACNA2D4, CAMK2B, GABRG3, GRB2, ITGB2, KRAS, LAMB3, PHKB, RAB5A, SELE, SEMA6A

Column: 1471-2105-12-99-S2.XLSX-22_sigpathways_in_EA_P_0_001-Unnamed_93
Genes (11): ARAF, CACNA1D, CAMK2D, CTNNA3, GABRP, LAMC1, LRRC4C, PHKG1, PLA2G2C, RAB5B, SELL

Column: 1471-2105-12-99-S2.XLSX-22_sigpathways_in_EA_P_0_001-Unnamed_94
Genes (11): CACNA1F, CAMK2G, GABRR1, GSK3B, ITGB3, LAMC2, PHKG2, RAB5C, SELP, SEMA4G, STMN1

Column: 1471-2105-12-99-S2.XLSX-22_sigpathways_in_EA_P_0_001-Unnamed_95
Genes (10): ARHGAP5, ARRB1, CACNA1S, GABRR2, GSTP1, ITGB4, PLA2G6, PLCB2, RAC1, SELPLG

Column: 1471-2105-12-99-S2.XLSX-22_sigpathways_in_EA_P_0_001-Unnamed_96
Genes (11): ACTB, ARRB2, CALD1, GALR1, ITGB5, MSH6, PLA2G10, PLCB3, RAC2, SHC4, SIGLEC1

Column: 1471-2105-12-99-S2.XLSX-22_sigpathways_in_EA_P_0_001-Unnamed_97
Genes (11): CALM1, GH2, HDAC1, ITGB6, MAPT, MET, PLA2G12B, PLCB4, RAC3, SFTPD, SPN

Column: 1471-2105-12-99-S2.XLSX-22_sigpathways_in_EA_P_0_001-Unnamed_98
Genes (11): CALM2, CLEC7A, CNTN2, GHR, HDAC2, ITGB7, JMJD7-PLA2G4B, MAX, MYL2, PLCD1, RASA1

Column: 1471-2105-12-99-S2.XLSX-22_sigpathways_in_EA_P_0_001-Unnamed_99
Genes (11): CALM3, CDC42, CLDN5, GHRHR, HGF, ITGB8, MEF2C, MYL5, NTN4, PLCG1, TAP1

Column: 1471-2105-12-99-S2.XLSX-22_sigpathways_in_EA_P_0_001-Unnamed_100
Genes (10): CALML3, GHSR, HIF1A, MAP3K1, MYLK, PFN4, PLCG2, RGS3, TAP2, VCAM1

Column: 1471-2105-12-99-S2.XLSX-22_sigpathways_in_EA_P_0_001-Unnamed_101
Genes (10): APC, GIPR, KRAS, MAP3K3, PDCD1LG2, PLA2G12A, PLN, PPP1R12A, ROBO1, TFRC

Column: 1471-2105-12-99-S2.XLSX-22_sigpathways_in_EA_P_0_001-Unnamed_102
Genes (10): CD276, COL5A3, GLP1R, HRAS, MAP3K4, PLA2G6, PPID, RHOA, ROBO2, THBS2

Column: 1471-2105-12-99-S2.XLSX-22_sigpathways_in_EA_P_0_001-Unnamed_103
Genes (10): AVPR1A, BIRC2, GLRA1, LIMK1, MADCAM1, MAP3K5, PAK1, PLA2G10, ROCK1, THBS4

Column: 1471-2105-12-99-S2.XLSX-22_sigpathways_in_EA_P_0_001-Unnamed_104
Genes (10): BIRC5, CXCL12, GLRA2, JAM3, LIMK2, MAP3K11, PAK2, PLA2G12B, PPP3CA, TLR2

Column: 1471-2105-12-99-S2.XLSX-22_sigpathways_in_EA_P_0_001-Unnamed_105
Genes (9): CHP2, CNTNAP1, GLRB, HSP90AA1, MOS, MYLK2, PDGFB, PPP3CB, TLR4

Column: 1471-2105-12-99-S2.XLSX-22_sigpathways_in_EA_P_0_001-Unnamed_106
Genes (10): ACTG1, GNRHR, HSP90AB1, ITGA8, JMJD7-PLA2G4B, MYC, MYH9, PDGFRA, PPP3CC, SEMA3F

Column: 1471-2105-12-99-S2.XLSX-22_sigpathways_in_EA_P_0_001-Unnamed_107
Genes (10): ARHGEF1, C1R, GADD45B, IGF1, MPZL1, MYH10, NPBWR1, PDGFRB, PPP3R1, SEMA4A

Column: 1471-2105-12-99-S2.XLSX-22_sigpathways_in_EA_P_0_001-Unnamed_108
Genes (10): ATF4, C3, CLDN10, IGF1R, MYL2, MYLK3, NPBWR2, PDPK1, PPP3R2, ROBO3

Column: 1471-2105-12-99-S2.XLSX-22_sigpathways_in_EA_P_0_001-Unnamed_109
Genes (10): CLDN8, KLK3, MYL5, NF1, PGF, PPP1R14A, PRKACB, PRLHR, SLIT1, TUBA4A

Column: 1471-2105-12-99-S2.XLSX-22_sigpathways_in_EA_P_0_001-Unnamed_110
Genes (10): CLDN6, FAS, MYLK, NFATC2, PIK3CA, PRKACG, ROCK2, SLIT3, TUBA3C, UTS2R

Column: 1471-2105-12-99-S2.XLSX-22_sigpathways_in_EA_P_0_001-Unnamed_111
Genes (10): ARHGEF11, CLDN1, CXCR4, IKBKB, MCHR1, NFATC4, PIK3CB, PPP1R12A, PRKCA, TUBB2A

Column: 1471-2105-12-99-S2.XLSX-22_sigpathways_in_EA_P_0_001-Unnamed_112
Genes (9): CLDN9, FASLG, GPR35, NFKB1, NRAS, PIK3CD, PRKCB, RAB7A, SEMA3B

Column: 1471-2105-12-99-S2.XLSX-22_sigpathways_in_EA_P_0_001-Unnamed_113
Genes (9): COLEC11, ESAM, GRIA1, IL6, NFKB2, PAK1, PIK3CG, PRKCG, SEMA6D

Column: 1471-2105-12-99-S2.XLSX-22_sigpathways_in_EA_P_0_001-Unnamed_114
Genes (9): CD2, CXCL8, DYNC2H1, GRIA2, NCK2, NGF, PAK2, PIK3R1, PRKX

Column: 1471-2105-12-99-S2.XLSX-22_sigpathways_in_EA_P_0_001-Unnamed_115
Genes (9): ABLIM2, ARHGEF4, CD4, GRIA3, ITGA6, LTB4R2, NRAS, PIK3R2, TUBAL3

Column: 1471-2105-12-99-S2.XLSX-22_sigpathways_in_EA_P_0_001-Unnamed_116
Genes (9): AR, CD6, GRIA4, NTF3, PDGFB, SEMA7A, SHC3, SPHK2, TUBB1

Column: 1471-2105-12-99-S2.XLSX-22_sigpathways_in_EA_P_0_001-Unnamed_117
Genes (9): CD8A, COLEC12, CYSLTR2, GRID1, ITGA2, NTF4, PDGFRA, PPP1CA, UNC5C

Column: 1471-2105-12-99-S2.XLSX-22_sigpathways_in_EA_P_0_001-Unnamed_118
Genes (9): CANX, CD8B, GRID2, ITGA2B, NRP1, NTRK1, PDGFRB, PPP1CB, PTAFR

Column: 1471-2105-12-99-S2.XLSX-22_sigpathways_in_EA_P_0_001-Unnamed_119
Genes (9): CD22, GRIK1, ITGA3, NTRK2, PFN2, PPP1CC, PTGER1, RILP, UNC5A

Column: 1471-2105-12-99-S2.XLSX-22_sigpathways_in_EA_P_0_001-Unnamed_120
Genes (9): EEA1, GRIK2, ITGAV, NRXN3, PARVA, PIK3CA, PLA2G3, PTGER3, SEMA5A

Column: 1471-2105-12-99-S2.XLSX-22_sigpathways_in_EA_P_0_001-Unnamed_121
Genes (9): GRIK3, ITGB1, NRXN1, PAK1, PIK3CB, PRKCA, PTGFR, SLIT2, STX7

Column: 1471-2105-12-99-S2.XLSX-22_sigpathways_in_EA_P_0_001-Unnamed_122
Genes (9): ARAF, BDKRB1, GRIK4, NRXN2, NTN1, PAK2, PIK3CD, PRKCB, TUBB6

Column: 1471-2105-12-99-S2.XLSX-22_sigpathways_in_EA_P_0_001-Unnamed_123
Genes (9): BDKRB2, CD28, ECSIT, GRIK5, JAK1, PIK3CG, PRKCG, ROCK2, TUBA1C

Column: 1471-2105-12-99-S2.XLSX-22_sigpathways_in_EA_P_0_001-Unnamed_124
Genes (9): CD80, GRIN1, JUN, MAPK1, MARCO, PIK3R1, RYR1, SEMA3E, TAOK3

Column: 1471-2105-12-99-S2.XLSX-22_sigpathways_in_EA_P_0_001-Unnamed_125
Genes (9): ATP6V0E1, CD86, GRIN2A, JUP, MAPK8, PDGFB, PIK3R2, RYR2, SRGAP3

Column: 1471-2105-12-99-S2.XLSX-22_sigpathways_in_EA_P_0_001-Unnamed_126
Genes (9): ATP6V1E2, CD34, CDC42, GRIN2B, KIT, MAPK9, PDGFRA, PIP4K2A, RYR3

Column: 1471-2105-12-99-S2.XLSX-22_sigpathways_in_EA_P_0_001-Unnamed_127
Genes (8): ATP6V0D1, CD40, CHP2, GRIN2C, KRAS, MAPK10, PDGFRB, SSH1

Column: 1471-2105-12-99-S2.XLSX-22_sigpathways_in_EA_P_0_001-Unnamed_128
Genes (8): CD40LG, GRIN2D, HGS, NLK, PDGFC, RHOA, SLC8A2, SSH3

Column: 1471-2105-12-99-S2.XLSX-22_sigpathways_in_EA_P_0_001-Unnamed_129
Genes (8): CD14, CD58, LAMA2, MAP2K1, MAP3K20, NR3C1, PPP1CA, SLC8A1

Column: 1471-2105-12-99-S2.XLSX-22_sigpathways_in_EA_P_0_001-Unnamed_130
Genes (8): ATP6V1F, GRM1, LAMA3, PLA2G1B, PPP1CB, RELN, SDC3, SLC8A3

Column: 1471-2105-12-99-S2.XLSX-22_sigpathways_in_EA_P_0_001-Unnamed_131
Genes (8): BST1, CDH1, GRM2, LAMA4, PAK6, PLA2G2A, PPP1CC, VAMP3

Column: 1471-2105-12-99-S2.XLSX-22_sigpathways_in_EA_P_0_001-Unnamed_132
Genes (7): CD36, ENAH, GRM3, LAMA5, PAK5, PLA2G4A, TACR2

Column: 1471-2105-12-99-S2.XLSX-22_sigpathways_in_EA_P_0_001-Unnamed_133
Genes (7): BAD, BRK1, GRM4, LAMB1, PLA2G5, SCARB1, TACR1

Column: 1471-2105-12-99-S2.XLSX-22_sigpathways_in_EA_P_0_001-Unnamed_134
Genes (7): ATP6V1G1, GRM5, LAMB3, MAPK1, PPM1A, PTEN, TACR3

Column: 1471-2105-12-99-S2.XLSX-22_sigpathways_in_EA_P_0_001-Unnamed_135
Genes (7): GNG12, GRM6, LAMC1, PPM1B, PTK2, SEC22B, TBXA2R

Column: 1471-2105-12-99-S2.XLSX-22_sigpathways_in_EA_P_0_001-Unnamed_136
Genes (7): GRM7, LAMC2, MRC2, PDGFC, PPP3CA, PXN, TNNC2

Column: 1471-2105-12-99-S2.XLSX-22_sigpathways_in_EA_P_0_001-Unnamed_137
Genes (6): ARNT, GRM8, MAP2K1, MYL7, PPP3CB, TNNC1

Column: 1471-2105-12-99-S2.XLSX-22_sigpathways_in_EA_P_0_001-Unnamed_138
Genes (6): GZMA, MAP2K2, PPP3CC, RAC1, SMAD2, TRHR

Column: 1471-2105-12-99-S2.XLSX-22_sigpathways_in_EA_P_0_001-Unnamed_139
Genes (6): HCRTR1, PAK6, PPP3R1, RAC2, SMAD3, TRPC1

Column: 1471-2105-12-99-S2.XLSX-22_sigpathways_in_EA_P_0_001-Unnamed_140
Genes (6): HCRTR2, MAX, PAK5, PPP3R2, RAC3, VDAC1

Column: 1471-2105-12-99-S2.XLSX-22_sigpathways_in_EA_P_0_001-Unnamed_141
Genes (6): MDM2, PPP5C, PTK2, RAF1, TAAR6, VDAC2

Column: 1471-2105-12-99-S2.XLSX-22_sigpathways_in_EA_P_0_001-Unnamed_142
Genes (6): HRH1, MET, PRKACB, PXN, RAP1A, VDAC3

Column: 1471-2105-12-99-S2.XLSX-22_sigpathways_in_EA_P_0_001-Unnamed_143
Genes (6): CACNA1A, HRH2, KITLG, MYL7, PRKACG, RAP1B

Column: 1471-2105-12-99-S2.XLSX-22_sigpathways_in_EA_P_0_001-Unnamed_144
Genes (6): CACNA1B, HTR1A, MITF, PRKCA, RAC1, RASGRF1

Column: 1471-2105-12-99-S2.XLSX-22_sigpathways_in_EA_P_0_001-Unnamed_145
Genes (6): CACNA1C, CCND1, HTR1B, MLH1, PRKCB, RAC2

Column: 1471-2105-12-99-S2.XLSX-22_sigpathways_in_EA_P_0_001-Unnamed_146
Genes (6): BCL2, CACNA1D, CACNA2D3, HTR1D, MMP1, RAC3

Column: 1471-2105-12-99-S2.XLSX-22_sigpathways_in_EA_P_0_001-Unnamed_147
Genes (6): ACTB, CACNA1E, HTR1E, MMP2, PRKCG, RAF1

Column: 1471-2105-12-99-S2.XLSX-22_sigpathways_in_EA_P_0_001-Unnamed_148
Genes (6): CACNA1F, HTR1F, MAPK1, MMP9, RDX, ROCK1

Column: 1471-2105-12-99-S2.XLSX-22_sigpathways_in_EA_P_0_001-Unnamed_149
Genes (6): ACTB, CACNA1S, GNG12, HTR2A, MSH2, TNN

Column: 1471-2105-12-99-S2.XLSX-22_sigpathways_in_EA_P_0_001-Unnamed_150
Genes (6): CALM1, HTR2C, MAPK7, MSH3, PARVG, ROCK1

Column: 1471-2105-12-99-S2.XLSX-22_sigpathways_in_EA_P_0_001-Unnamed_151
Genes (6): BDKRB1, CALM2, HTR4, MAPK8, MYC, SHC1

Column: 1471-2105-12-99-S2.XLSX-22_sigpathways_in_EA_P_0_001-Unnamed_152
Genes (6): CALM3, HTR5A, MAPK11, NFKB1, RRAS, SOS1

Column: 1471-2105-12-99-S2.XLSX-22_sigpathways_in_EA_P_0_001-Unnamed_153
Genes (6): BDKRB2, CALML3, HTR6, MAPK9, NFKB2, SOS2
